Paper: PMC8680025
Source: Rummagene, which extracts columns of genes from supplementary tables. Genes are given as human symbols even where the study used another organism, and not in the table's order.

Column: 12859_2021_Article_4518.nxml--Genes_associated_with_Disease_Immune
Genes (11): CYP2C9 CYP1A1 CYP2C19 CYP1A2 APOB IL1B LRP1 NOS3 CYP17A1 LPL GH1
